Paper: PMC4265362
Gene lists read by software from the paper's tables and supplementary files (Rummagene). Names were converted to human gene symbols, whatever the organism studied; row order is not kept.

Column: 12859_2014_397_MOESM2_ESM.xlsx-msY-msY_Genes
Caption: Except Xi, msY, and XiE other gene sets were taken from the C**2**  Supplementary lists of all the genes and their descriptions in msY, XiE, DEX and Xi gene sets
Genes (9): DDX3Y, EIF1AY, NLGN4Y, RPS4Y1, RPS4Y2, TMSB4Y, USP9Y, UTY, ZFY

Column: 12859_2014_397_MOESM2_ESM.xlsx-XiE-XiE_Genes
Caption: Except Xi, msY, and XiE other gene sets were taken from the C**2**  Supplementary lists of all the genes and their descriptions in msY, XiE, DEX and Xi gene sets
Genes (45): AP1S2, ARHGAP4, ARSD, ASMTL, CA5B, CD99, CDK16, CHM, CTPS2, CXorf38, DDX3X, DHRSX, EIF1AX, EIF2S3, FUNDC1, GAB3, GEMIN8, GPM6B, IKBKG, KDM5C, L1CAM, MED14, NLGN4X, OFD1, PIR, PLCXD1, PNPLA4, PPP2R3B, PRKX, PUDP, RAB9A, RBBP7, RENBP, RPS4X, SH3BGRL, SLC25A6, SMC1A, STS, SYAP1, TBL1X, TCEANC, TRAPPC2, UBA1, USP9X, ZFX

Column: 12859_2014_397_MOESM2_ESM.xlsx-DEX-DEX_Genes
Caption: Except Xi, msY, and XiE other gene sets were taken from the C**2**  Supplementary lists of all the genes and their descriptions in msY, XiE, DEX and Xi gene sets
Genes (13): DDX3X, EIF1AX, EIF2S3, KDM5C, KDM6A, PRKX, RPS4X, STS, TBL1X, TMSB4X, UBA1, USP9X, ZFX

Column: 12859_2014_397_MOESM2_ESM.xlsx-Xi-Xi_Genes
Caption: Except Xi, msY, and XiE other gene sets were taken from the C**2**  Supplementary lists of all the genes and their descriptions in msY, XiE, DEX and Xi gene sets
Genes (360): ABCB7, ABCD1, ACOT9, ACSL4, AIFM1, ALG13, AMER1, AMMECR1, AMOT, APEX2, APLN, APOO, APOOL, ARAF, ARHGAP6, ARHGEF6, ARHGEF9, ARMCX1, ARMCX2, ARMCX3, ARMCX4, ARMCX5, ARMCX6, ASB9, ATG4A, ATP11C, ATP6AP1, ATP6AP2, ATP7A, ATRX, BCAP31, BCLAF3, BCOR, BCORL1, BEX2, BEX3, BEX4, BEX5, BRCC3, BRWD3, BTK, C1GALT1C1, CACNA1F, CASK, CCDC120, CCDC22, CCNQ, CD99L2, CDKL5, CENPI, CETN2, CFP, CHIC1, CHST7, CLCN4, CLCN5, CLIC2, CMC4, CNKSR2, COX7B, CSTF2, CT45A1, CT45A3, CUL4B, CXCR3, CXorf65, CYBB, CYSLTR1, DCAF8L1, DIAPH2, DKC1, DLG3, DMD, DNASE1L1, DOCK11, DYNLT3, EBP, EDA2R, EFNB1, ELF4, ELK1, EMD, ENOX2, EOLA1, EOLA2, ERCC6L, F8, F8A1, FAAH2, FAM120C, FAM156A, FAM156B, FAM199X, FAM3A, FAM50A, FANCB, FGD1, FHL1, FLNA, FMR1, FOXO4, FOXP3, FTSJ1, FUNDC2, G6PD, GCNA, GDI1, GK, GLA, GLUD2, GNL3L, GPC4, GPKOW, GPR174, GPRASP1, GPRASP3, GRIA3, GRIPAP1, GRPR, GSK3A, GSPT2, HAUS7, HCCS, HCFC1, HDAC6, HDAC8, HDX, HEPH, HMGB3, HMGN5, HNRNPH2, HPRT1, HSD17B10, HTATSF1, HUWE1, IDH3G, IDS, IGBP1, IGSF1, IL13RA1, IL2RG, INTS6L, IRAK1, ITGB1BP2, ITM2A, JADE3, KCND1, KDM6A, KIF4A, KLF8, KLHL13, KLHL15, KRABD4, LAGE3, LAMP2, LAS1L, MAGED1, MAGED2, MAGEE1, MAGEH1, MAGIX, MAGT1, MAP3K15, MAP7D2, MAP7D3, MBNL3, MBTPS2, MCTS1, MECP2, MED12, MID1IP1, MMGT1, MORF4L2, MOSPD1, MOSPD2, MPP1, MSL3, MSN, MTM1, MTMR1, MTMR8, NAA10, NAP1L2, NDUFA1, NDUFB11, NEXMIF, NKAP, NKRF, NLGN3, NONO, NSDHL, NXT2, OCRL, OGT, OTUD5, P2RY10, PABIR2, PABIR3, PBDC1, PDHA1, PDK3, PDZD11, PGAM4, PGK1, PGRMC1, PHF6, PHF8, PHKA1, PHKA2, PIGA, PIM2, PIN4, PJA1, PLP2, PLS3, PLXNA3, POF1B, POLA1, PORCN, PPP1R3F, PQBP1, PRAF2, PRDX4, PRICKLE3, PRPS1, PRPS2, PSMD10, RAB33A, RAB39B, RAB9B, RADX, RAP2C, RBM10, RBM3, RBM41, RBMX, RBMX2, RLIM, RNF113A, RP2, RPGR, RPL10, RPL36A, RPL39, RPS6KA3, RPS6KA6, RRAGB, RTL5, RTL8A, RTL8B, RTL8C, SASH3, SAT1, SATL1, SCML1, SH3KBP1, SLC10A3, SLC25A14, SLC25A43, SLC25A5, SLC25A53, SLC35A2, SLC38A5, SLC6A8, SLC9A6, SLC9A7, SMS, SNX12, SOWAHD, SPIN2A, SPIN2B, SPIN3, SPIN4, SSR4, STAG2, STARD8, STEEP1, STK26, SUV39H1, SYN1, SYP, TAB3, TAF1, TAF9B, TASL, TBC1D25, TBC1D8B, TCEAL1, TCEAL2, TCEAL3, TCEAL4, TCEAL6, TCEAL8, TCEAL9, TFDP3, TFE3, THOC2, TIMM17B, TIMM8A, TIMP1, TLR7, TMEM164, TMEM185A, TMEM187, TMEM255A, TMLHE, TMSB15B, TMSB4X, TRMT2B, TRO, TSC22D3, TSPAN7, TSPYL2, TSR2, TXLNG, UBE2A, UBE2NL, UBL4A, UBQLN2, UPF3B, UPRT, USP11, USP27X, USP51, UTP14A, UXT, VBP1, VCF2, VMA21, WAS, WDR13, WDR44, WDR45, WWC3, XIAP, XPNPEP2, YIPF6, YY2, ZBTB33, ZC3H12B, ZC4H2, ZCCHC18, ZDHHC9, ZFP92, ZMAT1, ZMYM3, ZNF182, ZNF185, ZNF275, ZNF280C, ZNF41, ZNF449, ZNF630, ZNF674, ZNF711, ZNF75D, ZNF81, ZRSR2, ZXDA, ZXDB
